Gene lists read by software from the paper's tables and supplementary files (Rummagene). Names were converted to human gene symbols, whatever the organism studied; row order is not kept.

Genes (31): C6 CASP9 CCR3 CSF2 CTNNB1 CYP24A1 EIF2S1 EIF4G1 IFNG IGF1 IL1A IL1B IL2 JAK1 KLK2 MAP2K4 MAP2K6 MED1 NFATC1 NOS3 PAK1 PIK3CA PRKAR2B RB1 RPS6KA1 SHC1 STAT1 SYK TBP TGFBR1 VAV1
Column: v1.xml-Table_4-Gene

Genes (26): CASP9 CCR3 CSF2 CTNNB1 CYP24A1 EIF2S1 EIF4G1 IGF1 JAK1 KLK2 MAP2K4 MAP2K6 MED1 NFATC1 NOS3 PAK1 PIK3CA PPP3CA PRKAR2B RB1 RPS6KA1 SHC1 STAT1 SYK TGFBR1 VAV1
Column: v1.xml-Table_4-Search_String

Paper: PMC11643596
